Paper: PMC5822682
Source: Rummagene, which extracts columns of genes from supplementary tables. Genes are given as human symbols even where the study used another organism, and not in the table's order.

Column: v1.xml-Table_2-Gene_symbol
Genes (47): CXXC5, AXL, CDC20, CDH3, DDIT4, KRT17, FGFR4, FOXC1, VIM, CDC6, MIA, EPCAM, CLDN7, CEP55, ESR1, ADM, PTTG1, BAG1, MMP11, UBE2T, LHFPL6, SPINT2, PHGDH, MYBL2, ERBB2, FOXA1, FBN1, MYC, GATA3, RRM2, CRYAB, CCNB1, PGR, KRT8, NAT1, MET, SLC16A3, MAPT, TYMS, CAV1, SLC39A6, BCL2, ZEB1, PTEN, SFRP1, TMEM158, MELK
